Gene lists read by software from the paper's tables and supplementary files (Rummagene). Names were converted to human gene symbols, whatever the organism studied; row order is not kept.

Genes (10): ATP5PF, F10, F11, F12, F2, F3, F5, F7, F8, F9
Column: ja4c06304_si_001.pdf-25-Unnamed_1; ja4c06304_si_001.pdf-26-F_site; ja4c06304_si_001.pdf-27-Atom

Paper: PMC11311215
